Gene lists read by software from the paper's tables and supplementary files (Rummagene). Names were converted to human gene symbols, whatever the organism studied; row order is not kept.

Genes (13): CCND1, IL10, BCL2, BCL2A1, THBS1, SLC16A13, CCL4, MYC, MYCL, PDK4, SLC7A11, PTGER4, SLC16A6
Column: 41467_2022_34632_MOESM14_ESM.xlsx-Fig_S7f-Unnamed_1

Genes (22): GLUD1, COX6B1, IDH2, FH, IDH3G, NDUFS8, PDK3, NDUFA2, IDH3A, SDHC, MPC1, ME2, PDK2, NDUFB8, NDUFS7, FAHD1, CS, PDHA1, COX4I1, PDK4, NCOR1, PEMT
Column: 41467_2022_34632_MOESM14_ESM.xlsx-Fig_S7g-Unnamed_1

Genes (17): UQCR11, SOD2, NDUFA12, SLC16A1, NDUFB10, PDK4, NDUFA3, PDK2, NDUFA7, NDUFB1, NDUFB7, COX5B, UQCR10, COX14, UQCRQ, PRKAG2, TFAM
Column: 41467_2022_34632_MOESM14_ESM.xlsx-Fig_S7g-Unnamed_9

Genes (17): HIF1A, ENO1, CA9, PKM, SLC16A3, HK1, LDHA, GAPDH, SLC2A14, ALDOA, VEGFA, HK2, SLC2A1, PGK1, ADH1B, VHL, HIF3A
Column: 41467_2022_34632_MOESM14_ESM.xlsx-Fig_S7h-Unnamed_1

Genes (825): NDUFS4, MIEF1, LETM1, MMAA, OPA3, ATP5ME, GLS, SLC25A35, AKAP10, MRM3, MPV17, IDI1, ACSF2, MICOS10, BCL2L13, SPRYD4, GLOD4, MPC2, NT5DC2, TOMM40, PTRH2, PRDX2, FAM162A, COX14, DGUOK, COQ6, SND1, BID, PHB2, GLUD1, PDHA1, TIMM22, HDHD3, MTX1, PCCB, DHRS1, CMC1, MRPS16, ELAC2, RIDA, TMEM143, DCAKD, TOMM70, MTX3, DNLZ, NDUFB6, CRYZ, PTRH1, RAB24, NSUN4, ROMO1, TRMT10C, NME3, ADCK5, AGK, BCS1L, SLC8B1, C1QBP, CLYBL, SLC25A46, RHOT1, SLC25A20, MCAT, SLC25A13, VWA8, MRPL13, EARS2, OGDH, COX11, HTATIP2, MDH2, MGST3, ACAD11, ALDH18A1, PRORP, PTGES2, BOLA3, ECSIT, UQCR10, GTPBP10, ATP5F1D, TRMT2B, COA7, KARS1, OXA1L, CHCHD6, TMLHE, MICU2, TMEM126A, COX6A1, RARS2, CPT2, SURF1, SLC25A29, HSPD1, MTPAP, TXN2, NLN, NDUFA1, MTIF2, PDK1, FDX2, TMEM177, PEX11B, BCKDK, MRM1, NIF3L1, LYRM2, SQOR, NAXD, MTHFD1L, ARF5, HADHA, ACSS1, MLYCD, MT-CO3, SPIRE1, ARL2, MUL1, NDUFS5, NFS1, TMEM186, PHB1, MYO19, ACP6, MRPL54, GDAP1, TARS2, GATC, NSUN2, NDUFA6, MT-CO2, SIRT5, DHX30, LYRM4, NUDT9, MT-ND2, COX15, DUT, MRPS18A, MRPS25, HIGD1A, AMACR, ALDH4A1, GFER, FOXRED1, MRPL3, UQCC3, TIMM17B, GATM, ERAL1, PPA2, RMDN3, LYRM1, MTCH2, COQ7, NFU1, AFG1L, PCBD2, MRPS12, MTG2, SUCLA2, ATP5MJ, TIMM29, MRPL11, PTGR3, TMEM70, ARG2, NDUFB11, MRPS14, FDPS, MRPS34, LRPPRC, SLC25A40, AUH, VARS2, TDRKH, MRPL55, NADK2, MT-ND4, FAM185A, MT-CYB, SDHA, FASTKD5, MGME1, MT-ATP6, ACOT11, HADHB, ECHS1, MACROD1, FASTKD1, ABHD10, RMDN1, FASN, MRPL4, ALDH7A1, MIMS1, DARS2, SHMT2, CYC1, RFK, ACAA1, OXSM, MCCC1, ISCU, STOML2, MRPS6, ACO2, LYRM9, CCDC90B, PC, MRPS18C, COQ9, EXD2, MRPS11, ACSL1, SLC25A3, MMAB, SOD1, ATP5PD, DMAC2, NUBPL, RTN4IP1, ATPAF2, FXN, PDHB, MRPL44, PMPCB, BCKDHB, HADH, SCP2, PDPR, PLSCR3, THEM4, SUCLG2, CBR3, PRKACA, POLRMT, LYPLA1, PRDX4, PDHX, COXFA4, DMAC2L, ATP5IF1, MRPL48, ALKBH7, PPIF, CCDC51, SPR, MTERF4, GOT2, LYPLAL1, ME2, PGS1, PPOX, SLC25A44, SLIRP, ACOT13, TRNT1, BCKDHA, HSDL1, NDUFV3, GLRX2, NUDT6, SLC25A16, GRSF1, TXNRD2, ABCB7, OCIAD1, ADCK1, GCAT, BCAT2, IDH3A, MRPS33, FASTKD2, NIPSNAP3A, DDX28, CMPK2, MRPL58, SLC25A12, CYCS, GLUD2, RDH14, GUF1, TK2, NDUFB8, AHCYL1, FUNDC1, IMMT, MRPL37, IDH2, ATAD1, MSRB2, OXNAD1, NNT, HSPA9, PLPBP, ACAA2, TXNRD1, SARDH, CCDC127, GATB, MT-ND1, MCEE, AK3, TOP1MT, BCL2L1, CHCHD1, PARS2, LACTB2, ALDH6A1, KYAT3, SIRT3, BDH1, PNPT1, NDUFA9, DAP3, MPST, NDUFA5, ECH1, HIBCH, PARL, PNPLA8, COXFA4L3, MRPL49, AKR7A2, ACLY, IVD, HMGCL, SMDT1, GRHPR, NDUFV1, GSR, ACSM5, UQCRB, DGLUCY, SARS2, POLDIP2, ATP5F1A, REXO2, MTCH1, HINT1, HEMK1, DNAJC30, MTFMT, PAICS, CHCHD4, DNM1L, HINT3, PYCR2, DBT, VDAC1, ALDH9A1, CDK5RAP1, MPV17L, TIMM23, TRMT61B, ATP5PB, NDUFAF1, MRPS7, PPTC7, NAXE, MRPL16, ISCA2, MICOS13, MECR, APOO, MRPL15, SPATA19, SPATA20, ACADM, MRPL34, MRPS21, UQCR11, MRPL42, NDUFB4, UQCC2, OXR1, C6orf136, ATAD3A, PMPCA, NDUFB5, NDUFAF5, RMND1, TIMM44, GFM1, GRPEL1, MRPS28, MTRF1, VPS13D, ATP5MK, COA1, MRPL53, UQCRH, POLG, NRDC, MCUB, DHRS7B, MTHFS, SLC25A6, MRPL9, SDHAF1, ETFB, ALDH1L2, NDUFAF4, TAMM41, ATP5MG, AGPAT5, MRPS15, MRPL46, MAVS, TTC19, TFB1M, AARS2, MRPL10, IDE, NDUFAF6, FARS2, PRDX5, ETFDH, ATPAF1, CHCHD3, NARS2, HSPE1, SLC25A15, DCXR, ALDH2, NDUFAB1, SLC25A51, VDAC2, TIMM17A, MAOA, NDUFA13, SFXN1, FDX1, RPUSD3, MPC1, ACADSB, HSD17B4, MRPL18, QDPR, SSBP1, UQCRC1, MRPL23, MRPS35, SLC25A10, MRPL33, COQ8B, HARS2, GPX1, AK2, TIMMDC1, POLG2, DLST, HINT2, GCSH, OMA1, ATAD3B, QRSL1, KMO, PRDX3, FAHD1, NME6, PGAM5, ACAT1, ECI1, RSAD1, CYP27A1, ACSF3, GFM2, FHIT, MRPL24, ARMCX2, DHTKD1, CMC4, ARMC10, ETHE1, AFG3L2, ACAD10, ECHDC1, SLC25A52, NDUFS3, COASY, YARS2, SCO2, CASP8, COMT, GSTK1, GOLPH3, SLC25A1, COX18, SLC25A26, ALDH1B1, MCUR1, GUK1, PDE12, UNG, PNKD, SNAP29, COQ5, SDSL, SFXN2, IDH3B, TUFM, TFAM, RPP14, FECH, CLPP, MSRA, MRPS9, MTX2, IARS2, CASP3, IBA57, NDUFS2, LIPT2, FTH1, CHCHD7, NIT2, TIMM21, NUDT19, AMT, NLRX1, MRPS24, SYNJ2BP, ACADVL, ACAD8, COX6C, LACTB, MRPL50, COMTD1, ATP5F1C, KGD4, TST, MRPL40, TIMCC, PDP1, SUPV3L1, PDF, MRPL17, DHODH, NDUFA12, NME4, NDUFAF3, MRPS30, MTHFD2, METTL15, ACAD9, MRPS23, MRPL38, ACADS, MFF, MT-CO1, SLC25A4, CAT, MTFR1L, PARK7, COX7A2L, COX4I1, MRRF, NUDT5, MTERF3, TMEM65, TMEM11, LIAS, PDSS2, PLGRKT, MRPL2, MT-ND6, SPHK2, FDXR, MRPL32, COQ3, TIMM10, CPOX, ECI2, ARMCX3, SLC25A19, SFXN5, MRPL1, HCCS, ANGEL2, DLAT, PUSL1, ABAT, ABCB8, NDUFA10, PDK3, MRPS17, DIABLO, PNPO, TMEM126B, NDUFA11, MRPL12, BAK1, SFXN4, TOMM40L, D2HGDH, ETFA, GLRX5, L2HGDH, PUS1, APEX1, ALDH5A1, MRPS27, NDUFAF7, BPHL, SDHC, SPG7, NOA1, ALDH1L1, ISCA1, NDUFS7, USP30, WARS2, ENDOG, SLC25A22, CLPX, OXCT1, C8orf82, HAGH, TMEM205, DBI, BAD, MFN2, COX5B, EXOG, PRXL2A, GHITM, NDUFB9, TMEM14C, ATP5F1B, SLC25A24, TRAP1, NDUFS8, COX6B1, TOMM22, MTRF1L, MRPS10, MRPS22, SLC25A32, NDUFB7, VDAC3, COQ8A, FIS1, QTRT1, CLPB, TOMM7, MCCC2, COX17, RNASEH1, MRPL47, GPX4, MRM2, DNAJC4, ATP5PO, ACOT9, COX20, TRMU, BNIP3L, DNAJC11, MTRES1, MRPL28, SDHB, AURKAIP1, CYB5R3, DNAJC19, MRPS5, TSPO, OSBPL1A, NDUFAF2, DHRS4, HIBADH, RCC1L, MRPL20, SDR39U1, GCDH, DNAJA3, PITRM1, LARS2, ARMCX1, SCO1, SDHD, SELENOO, DLD, ALDH3A2, COA6, MRPL51, DMAC1, MRPL19, SLC30A9, NDUFS1, FUNDC2, CISD1, OPA1, MTFP1, NDUFA8, TSFM, GPD2, UQCC1, HSD17B8, MRPL57, LONP1, SMIM20, SLC25A11, TFB2M, SOD2, RHOT2, COX5A, NDUFA7, ABCD3, MIPEP, NDUFV2, TRMT5, FLAD1, PCCA, NDUFA3, HSD17B10, STOM, PTCD1, SFXN3, GTPBP6, NDUFB3, ME3, SERAC1, HIGD2A, TIMM50, MIMS2, MRPS26, PDK2, SAMM50, MMUT, MRPS31, PRDX6, CYB5B, NIPSNAP1, FKBP8, AK4, NDUFS6, MRPL22, DTYMK, YBEY, ATP5PF, CBR4, SPTLC2, MRPL27, XPNPEP3, COA3, MRPL21, LDHB, LAP3, UQCRQ, TIMM13, AKAP1, TEFM, MRPL41, MRPS2, MRPL39, PTCD3, RDH13, MALSU1, ABCD1, HTRA2, COX7A2, CARS2, HEBP1, MCU, FH, MIX23, GTPBP3, NDUFA2, STARD7, PTPMT1, TACO1, NIT1, MRPS18B, MARS2, FASTKD4, MICU1, GADD45GIP1, ECHDC2, ATP5MF, MTG1, ABCB10, OAT, MRPL43, MTIF3, NDUFB10, LYRM7, THNSL1, DECR1, IDH3G, MRPL30, ISOC2, ACOT2, ABHD11, CPT1A, MRPL14, LETMD1, SLC25A5, CRAT, SLC25A25, MRS2, UQCRC2, YME1L1, BAX, GSTZ1, CS, HSDL2, HDHD5, SUCLG1, SLC25A30, OSGEPL1, CHCHD10, PISD, NIPSNAP2, NUDT2, AIFM1, APOOL, COX10, MT-ND5, TOMM20, PCK2, MFN1, RPIA
Column: 41467_2022_34632_MOESM9_ESM.xlsx-TableX2_all_mito_proteins-Gene_names
Caption: not only OMM and IMM proteins but also matrix proteins (Fig. 2b, Supplementary Table **1**)  Supplementary Data 1

Genes (5): ACTB, HSPD1, MFN2, TIMM23, CS
Column: 41467_2022_Article_34632.pdf-0-Unnamed_0; 41467_2022_Article_34632.pdf-1-Unnamed_0

Genes (6): CS, ACTB, HSPD1, TOMM20, TIMM23, MFN2
Column: 41467_2022_Article_34632.pdf-1-Unnamed_4

Genes (5): TOMM20, MFN2, HSPD1, CS, ACTB
Column: 41467_2022_Article_34632.pdf-12-Unnamed_2

Paper: PMC9705561
